Paper: PMC6389269
Gene lists read by software from the paper's tables and supplementary files (Rummagene). Names were converted to human gene symbols, whatever the organism studied; row order is not kept.

Column: NIHMS1518857-supplement-3.xlsx-Credible_set_SNP_overlap_cisRE-Locus_Name
Caption: al., 2017. EndoC-βH1 exhibited homozygous non-risk genotypes at >50% of these SNPs (Figure 1C; **Table S2**)
Genes (219): ABCB10, ABCC5, ABO, ACE, ACSL1, ADAMTS9, ADCY5, AKAP6, ANK1, ANKH, ANKRD55, AOC1, AP3S2, ARL15, ATP1B2, ATP2A1, BCAR1, BCL11A, BEND3, BNIPL, BOP1, BPTF, CACNA2D3, CCND1, CCND2, CDKAL1, CDKN1B, CEBPB, CELF1, CENPW, CEP68, CLEC14A, CMIP, COMMD9, CPQ, CRHR2, CRY2, CRYBA2, CTTNBP2, CYRIA, CYTIP, DGKB, DMGDH, DSTYK, DTNB, EBF1, EP300, ETS1, EYA2, FAF1, FAM13A, FAM234A, FARSA, FBRSL1, FBXL13, FOCAD, FTO, GCK, GCKR, GIPR, GLI2, GLIS3, GLP2R, GNAS, GNG4, GNPDA2, GPSM1, GRP, HAUS6, HMG20A, HMGA1, HMGA2, HMGB1, HNF1A, HNF1B, HNF4A, HSD17B12, HTT, IFT38, IGF2BP2, IGF2BP3, INSR, IRS1, IRS2, ITGA1, ITPR2, JADE2, JAZF1, KCNJ11, KCNQ1, KIF9, KL, KLF14, KLHL42, KSR2, LAMA1, LCORL, LINGO2, LPL, LPP, LRFN2, LTK, LYPLAL1, MACF1, MAEA, MAP2K5, MAP2K7, MAP3K11, MARK3, MBNL1, MC4R, METTL15, MINDY1, MLX, MNX1, MPHOSPH9, MRPS30, MSRA, MTCL3, MTNR1B, NEUROG3, NF1, NFAT5, NKX2-2, NOTCH2, NRXN3, ONECUT1, PABPC4L, PAM, PATJ, PCDH17, PCGF3, PDE3B, PDGFC, PDHX, PEPD, PIK3R1, PIM3, PLEKHA1, PNPLA3, POC5, PPARG, PPP4R3A, PRC1, PROX1, PSMD6, PTEN, PTGFRN, PTPN9, PTPRS, PURG, QKI, QSER1, RAI1, RALY, RASA1, RASGRP1, RBM6, RBMS1, RELN, RFT1, RNF6, ROBO2, RREB1, SCD5, SEC16B, SHQ1, SLC12A8, SLC22A3, SLC2A2, SLC30A8, SLC35D3, SLC7A7, SLC9B1, SLCO6A1, SMARCAD1, SPG7, SPRY2, SRGAP2, ST6GAL1, TCEA2, TCF12, TCF4, TCF7L2, TFAP2B, THADA, TLCD3B, TLE1, TLE4, TM6SF2, TMCC1, TMEM154, TMEM18, TP53INP1, TRHR, TSC22D2, TSHZ2, TTLL6, UBAP2, UBE2E2, UHRF1, USP3, USP44, USP46, VEGFA, WDR11, WDR7, WDR72, WFS1, WSCD2, XKR6, YWHAH, ZBED3, ZBTB46, ZC3H4, ZMIZ1, ZNF169, ZNF664, ZZEF1

Column: NIHMS1518857-supplement-6.xlsx-H3K27ac_overlap_ChIAPET-ChIA_Gene1_Symbol
Caption: interactions to link enhancers showing AI to promoters of the genes they might regulate (**Table S5**)
Genes (71): AARD, AARSD1, ADAM17, ADRM1, ANKEF1, ASCL3, ATP2B4, BNIP3L, BRCA1, C2orf42, CADPS, CBFA2T2, CCNT1, CDC25B, CHD6, CHD7, COMMD2, CPA1, CPA2, CPA5, DAND5, DEUP1, DLL1, DPP6, EML2, FGF12, FHL5, GADD45GIP1, GALNT11, GALNTL5, IFT22, KIF3B, LAMA5, LAMB1, MACROD2, MXD1, MYCN, NR4A2, NUB1, NUDCD1, PARM1, PIK3R4, POLR2M, PRKAG2, PRPF38B, REEP3, SAMD5, SDC1, SGCE, SNRNP27, SNX29, STMN1, STON2, SUSD4, TBXAS1, TCF24, TMEM209, TMEM87A, TNRC18, TRIM9, TUBA1B, TUBA1C, UGT8, VPS39, WDR35, YWHAQ, ZCCHC3, ZKSCAN1, ZNF778, ZNRF2, ZP2

Column: NIHMS1518857-supplement-6.xlsx-H3K27ac_overlap_ChIAPET-ChIA_Gene2_Symbol
Caption: interactions to link enhancers showing AI to promoters of the genes they might regulate (**Table S5**)
Genes (72): AARD, AKNAD1, ANKEF1, ANKS4B, ARL4D, ASXL1, ATP2B4, BKGD, BNIP3L, C2orf42, CEP41, CHD6, CHD7, CNPY4, CPA2, CPA5, CPPED1, CSPP1, DAND5, DHX8, DLL1, DPEP1, DPYSL2, DUSP3, ENY2, FBXL18, FGF12, FOXA2, GALNT11, GALNTL5, GANC, GGCT, GIPR, GPD2, IER2, IFT22, IPO7, LAMA5, LDAH, MACROD2, MAVS, NDUFAF4, NECAB3, NRSN2, NUB1, PAFAH2, PARM1, PEG10, PFN2, PIK3R4, PNPLA8, POLR2M, PRKAG2, REEP3, RPS21, SAMD5, SDC1, SEL1L, SOX12, SUSD4, TAF1B, TBXAS1, TIMCC, TMEM87A, TRIM9, TUBA1C, UGT8, XRCC4, ZCCHC3, ZKSCAN1, ZNF3, ZSCAN21

Column: NIHMS1518857-supplement-6.xlsx-ATAC_overlap_ChIAPET-ChIA_Gene1_Symbol
Caption: interactions to link enhancers showing AI to promoters of the genes they might regulate (**Table S5**)
Genes (25): ACKR2, APEX1, CCNT1, CNOT1, CNTNAP2, DDC, DRC8, ELP3, HMGA1, MTHFD2L, MYCN, NEK10, NOL10, PARM1, PNP, RNASE11, SMIM29, SUSD4, TOMM7, TRIB2, TRIM9, TRPC4, TUBA1B, TUBA1C, ZBTB35

Column: NIHMS1518857-supplement-6.xlsx-ATAC_overlap_ChIAPET-ChIA_Gene2_Symbol
Caption: interactions to link enhancers showing AI to promoters of the genes they might regulate (**Table S5**)
Genes (20): ANG, ANO10, ATP6V1C2, BTC, CMC1, DDC, DRC8, FBXO16, FREM2, GOT2, HYCC1, PACSIN1, PARM1, RNASE11, SUSD4, TRIB2, TRIM9, TUBA1C, ZBTB35, ZNF398
